Paper: PMC12526049
Source: Rummagene, which extracts columns of genes from supplementary tables. Genes are given as human symbols even where the study used another organism, and not in the table's order.

Column: noaf107_suppl_supplementary_table_s2.xlsx-TableS2C-83_genes-The_protein_and_RNA_of_83_genes_were_up-regulated_1_5_foldchange
Genes (83): A2M AMPH APOE APOL2 APOL3 ARHGAP26 ATP6V0A4 BMP2K BST2 CD46 CD55 COL12A1 COQ8A DKK1 DMXL2 DTX3L FGD4 FGF2 GBP1 GDF15 GPR180 HELZ2 HERC6 HLA-A HLA-E IFI27 IFIT1 IFIT5 IRF7 IRS2 ISG15 ISG20 KRT6B LCN2 LGALS8 MDK MDM2 MICALL2 MR1 MYEF2 N4BP1 NANP NGFR NIBAN1 NT5E OAS1 OAS2 OAS3 P2RX7 PARP10 PARP14 PARP9 PGM2L1 PLSCR1 PPTC7 RASA2 RIGI RRM2B RSAD2 SAMD9 SAMD9L SAMHD1 SLC30A7 SLITRK6 SP110 SRFBP1 STAT1 TAP1 TIGAR TLR3 TMPPE TRAF1 TRANK1 TRIM22 TRIM5 TRPM7 TVP23B UBA7 UBE2L6 UBR3 USP18 XAF1 ZNFX1

Column: noaf107_suppl_supplementary_table_s4.xlsx-Primers_for_RT-qPCR-Primers_for_RT-qPCR_human
Genes (34): ACTB ARG1 BST2 CCL2 CCL22 CD86 CSF1 CSF2 CSF3 CXCL1 CXCL10 CXCL2 CXCL3 CXCL8 GAPDH IFNG IL10 IL1A IL1B IL6 IRF7 ISG15 MMP1 MMP3 MMP9 MSR1 OAS1 OAS2 OAS3 RIGI STAT1 TGFB1 TGM2 VEGFA
